Gene lists read by software from the paper's tables and supplementary files (Rummagene). Names were converted to human gene symbols, whatever the organism studied; row order is not kept.

Genes (18): B3GAT1 CCL17 CCL22 CCR1 CCR10 CCR2 CCR3 CCR5 CCR6 CCR7 CCR8 CD40LG CD80 CXCL11 CXCL13 CXCR3 KLRB1 NT5E
Column: pone.0096421.s009.docx-0-RNA_transcript
Caption: the subjects used in each type of experiment are shown separately in Supporting Tables S1–**S6**  Human lung CD4 transcripts in Group A versus Group B subjects. (DOCX)  Click here for additional data file

Genes (9): CCR10 CCR8 CX3CL1 CXCR5 CXCR6 EGR3 IL6 RNF128 TNFRSF18
Column: pone.0096421.s009.docx-0-RNA_transcript_1

Paper: PMC4013040
